Source: Rummagene, which extracts columns of genes from supplementary tables. Genes are given as human symbols even where the study used another organism, and not in the table's order.

Genes (40): CA9, DDIT4, RRM2, SLC2A12, NCF2, SCD, PROM2, HMOX1, CDKN2A, HILPDA, PML, BNIP3, SLC2A3, TFR2, BID, HIF1A, MIOX, PLIN2, ACSL4, CD44, MTOR, SLC1A4, TNFAIP3, MUC1, SLC2A1, TRIB3, TF, GOT1, ALOX12, EGFR, CAV1, ALOX15B, ALOX5, CYBB, VEGFA, PEBP1, PCK2, ENPP2, TAFAZZIN, NNMT
Column: 12935_2021_2284_MOESM1_ESM.docx-0-Fe-DEGs
Caption: Through differential expression analyses, we screened 3978 DEGs, including 2573 upregulated DEGs and **1**  Additional file 1: Table S1. The correlation of DELs and FR-DEGs by Spearman analysis. Table S2. Verified overall survival correlated FR-DELs by univariate Cox analysis. Figure S1. LASSO regression analysis for those 89 FR-DELs verified by univariate Cox analyses and Kaplan-Meier analysis. Figure S2. The verified optimal cutoff value was 15.962. Figure S3. Volcano plot of DEGs for KIRC between high risk group and low risk group

Genes (40): HMOX1, PLIN2, HILPDA, MTOR, TAFAZZIN, SLC2A12, ACSL4, SLC2A3, CHAC1, SLC2A1, RRM2, PML, BNIP3, ALOX5, NNMT, CD44, CA9, PEBP1, SCD, CYBB, LURAP1L, CDKN2A, SLC1A4, CAV1, MIOX, PROM2, EGFR, ALOX12, ENPP2, CXCL2, GOT1, MT1G, BID, DDIT4, ALOX15B, TNFAIP3, TRIB3, NCF2, GPT2, VEGFA
Column: 12935_2021_2284_MOESM1_ESM.docx-0-Fe-DEGs_1

Paper: PMC8567554
